Paper: PMC11711222
Gene lists read by software from the paper's tables and supplementary files (Rummagene). Names were converted to human gene symbols, whatever the organism studied; row order is not kept.

Column: BTM2-10-e10708.nxml-TABLE_1-Primer
Genes (5): CSPG4, CXCL12, FAP, GAPDH, HGF
